Source: Rummagene, which extracts columns of genes from supplementary tables. Genes are given as human symbols even where the study used another organism, and not in the table's order.

Genes (9): CXCL10, IL4, ICAM1, IL1RN, IL18, IL10, CCL2, IL6, IL2
Column: 1471-2172-11-59.nxml--Unnamed_0
Caption: (AST) activity. Circulating levels of cytokines, chemokines and adhesion molecules are shown in Table **3**  Serum levels (pg/ml) of cytokines, chemokines and adhesion molecules in healthy non-pregnant and pregnant women and preeclamptic patientsIL-1βIL-1raIL-2IL-4IL-6IL-8IL-10IL-12p40IL-12p70IL-18IFN-γTNF-αTGF-β1IP-10MCP-1ICAM-1VCAM-1

Paper: PMC3014878
